Paper: PMC6160451
Gene lists read by software from the paper's tables and supplementary files (Rummagene). Names were converted to human gene symbols, whatever the organism studied; row order is not kept.

Column: 41467_2018_6172_MOESM6_ESM.xlsx-High_sensitivity_TEPSIN-GFP_IP-Gene_names
Caption: To investigate the RUSC-AP-**4**  Supplementary Data 4
Genes (1071): AAAS, AAGAB, ABCD3, ABCF1, ABCG2, ABTB2, ACAA2, ACACA, ACADM, ACADVL, ACAT1, ACIN1, ACLY, ACO2, ACSL3, ACTB, ACTL6A, ACTL8, ACTN4, ACTR1A, ACTR2, ACTR3, ADAR, ADO, AFF1, AFF4, AFG3L2, AGL, AHCY, AHCYL1, AHNAK, AHR, AHSA1, AIFM1, AIMP1, AIMP2, AIP, AK2, AKAP8, AKAP8L, ALDH18A1, ALDH3A2, ALDOA, ALYREF, ANP32A, ANXA7, AP2B1, AP3B1, AP3D1, AP4B1, AP4E1, AP4M1, AP4S1, APEH, API5, APMAP, APOO, APRT, ARCN1, ARF4, ARF6, ARFGAP1, ARG1, ARGLU1, ARHGAP1, ARL1, ARL6IP1, ARL6IP4, ARL8B, ARMC6, ASNS, ASS1, ATAD3A, ATG3, ATG9A, ATL2, ATL3, ATP1A1, ATP1B3, ATP2A2, ATP2B1, ATP5F1A, ATP5F1B, ATP5F1C, ATP5IF1, ATP5MG, ATP5MK, ATP5PB, ATP5PD, ATP5PF, ATP5PO, ATP6V0A1, ATP6V0D1, ATP6V1A, ATXN10, ATXN2L, B2M, BAG2, BAIAP2L1, BANF1, BASP1, BCAP31, BCLAF1, BET1, BIRC2, BOLA2, BOP1, BRAF, BRAT1, BRIX1, BSG, BST2, BTBD2, BUB3, BYSL, BZW1, C1QBP, CACYBP, CAD, CALR, CALU, CAMK2G, CAND1, CANX, CAPG, CAPN2, CAPRIN1, CAPZA1, CAPZB, CARD14, CAV1, CAVIN1, CBS, CBX3, CBX5, CCAR1, CCDC124, CCDC47, CCDC86, CCDC88B, CCDC9, CCN1, CCNT1, CCT2, CCT3, CCT4, CCT5, CCT6A, CCT7, CCT8, CD44, CD55, CD59, CD63, CD9, CD99, CDC37, CDC42, CDK1, CDK2, CDK9, CERS2, CFL1, CHCHD3, CHD9, CIAO1, CIP2A, CISD1, CKAP4, CKAP5, CLASP1, CLPTM1L, CLTA, CLTC, CNN2, CNOT1, CNOT10, CNOT12, CNOT2, CNOT3, CNOT7, CNOT9, CNP, COIL, COPA, COPB1, COPB2, COPE, COPG1, COPS5, COPZ1, CORO1C, COX4I1, COX5A, COX5B, COX6C, COXFA4, CPS1, CPSF7, CPT1A, CS, CSE1L, CSNK2A2, CSNK2B, CTAG2, CTNND1, CTPS1, CTSZ, CUL1, CYB5B, CYB5R3, CYC1, CYSTM1, DAG1, DAGLB, DARS1, DBN1, DCAF7, DCAF8, DCTN1, DDB1, DDOST, DDX1, DDX17, DDX18, DDX20, DDX21, DDX39B, DDX5, DDX54, DDX6, DEK, DHCR24, DHCR7, DHX15, DHX9, DKC1, DLAT, DLD, DLST, DNAAF5, DNAJA1, DNAJA2, DNAJA3, DNAJB11, DNAJB6, DNAJC10, DNAJC13, DNM1L, DNM2, DNPEP, DOCK7, DPM1, DPM3, DSP, DYNC1H1, DYNC1I2, DYNC1LI2, DYNLL1, EBF2, EBNA1BP2, ECH1, ECHS1, ECPAS, EDC4, EEF1B2, EEF1D, EEF1E1, EEF1G, EEF2, EFTUD2, EGFR, EIF2B1, EIF2S1, EIF2S2, EIF3B, EIF3D, EIF3E, EIF3F, EIF3G, EIF3H, EIF3I, EIF3J, EIF3L, EIF4A1, EIF4A3, EIF4E, EIF4E2, EIF4G1, EIF4G2, EIF5B, EIF6, ELAVL1, ELOB, ELOC, ELP1, EMD, EMG1, ENO1, EPHX1, EPPK1, EPRS1, ERGIC1, ERH, ERLIN1, ERLIN2, ERP29, ERP44, ESYT1, ETF1, ETFA, ETFB, EWSR1, EZR, FAF1, FAM120A, FAM162A, FANCI, FASN, FASTKD4, FAU, FBL, FBLL1, FBXO21, FBXO22, FBXO3, FEN1, FERMT2, FH, FHL2, FHL3, FLNA, FLOT1, FN3KRP, FTSJ3, FUBP3, FUS, FXR1, G3BP1, G3BP2, G6PD, GAK, GALNT2, GANAB, GAPDH, GAPVD1, GART, GCLM, GCN1, GEMIN2, GEMIN4, GEMIN5, GFM1, GFPT1, GIGYF2, GLRX3, GMPS, GNAI3, GNAS, GNB1, GNB2, GNB4, GNG12, GOLGA4, GOT2, GPATCH8, GPD2, GPX8, GRSF1, GSDME, GTF2I, GTPBP4, H1-0, H1-10, H1-2, H1-5, H3C15, H4C1, HACD2, HADH, HADHA, HADHB, HAGH, HDAC10, HDAC6, HERC4, HGH1, HINT3, HLA-A, HLA-C, HLA-G, HLTF, HM13, HMGA1, HMGN1, HNRNPA0, HNRNPA2B1, HNRNPA3, HNRNPAB, HNRNPC, HNRNPD, HNRNPDL, HNRNPF, HNRNPH1, HNRNPH3, HNRNPK, HNRNPL, HNRNPM, HNRNPR, HNRNPU, HNRNPUL1, HOOK1, HPD, HPS3, HSD17B10, HSD17B4, HSDL2, HSP90AA1, HSP90AB1, HSP90B1, HSPA2, HSPA4L, HSPA5, HSPA8, HSPA9, HSPB1, HSPD1, HSPE1, HSPH1, HUS1, IARS1, IDH3A, IGF2BP1, IGF2BP3, IGF2R, IKBIP, ILF3, ILK, IMMT, IMPDH2, IPO4, IPO5, IPO7, IPO8, IPO9, IQGAP1, IRS2, IST1, ITGB1, ITPA, JUP, KANK2, KARS1, KEAP1, KHDRBS1, KHSRP, KIAA0930, KIF11, KIF14, KIF5B, KLHL13, KMT2C, KNTC1, KPNA2, KPNA3, KPNB1, KRT18, KTN1, L1CAM, LAMA1, LAMP1, LANCL1, LARS1, LBR, LDHA, LDHB, LDLR, LETM1, LGALS1, LGALS3BP, LIMA1, LMAN1, LMAN2, LMNA, LMNB1, LMNB2, LMO7, LONP1, LRPPRC, LRRC40, LRRC59, LSM14A, LUC7L2, M6PR, MACROH2A1, MAGED2, MAP2K2, MAP2K6, MAP4, MAP7, MAPK1, MAPK15, MAPK3, MARCKS, MARCKSL1, MAT2A, MATR3, MBOAT7, MCAM, MCM4, MCM7, MDH2, METAP2, MIF, MKI67, MLH1, MLLT1, MLLT3, MLST8, MOCOS, MOCS3, MOV10, MPZL1, MRPL12, MRTO4, MSH2, MSN, MSTO1, MT-CO2, MTCH2, MTCL1, MTHFD1, MTHFD2, MYBBP1A, MYCBP, MYH9, MYL6, MYOF, MYPN, NACA, NACC1, NAF1, NAMPT, NAP1L4, NAPA, NAT10, NAV1, NCAPD2, NCAPH, NCBP1, NDUFB10, NDUFB11, NEK9, NHP2, NIBAN2, NIFK, NME1, NNMT, NOLC1, NONO, NOP2, NOP56, NOP58, NPM1, NR3C1, NSA2, NSDHL, NSF, NSUN2, NTPCR, NUBP2, NUCLEOLIN, NUDC, NUDT21, NUP107, NUP133, NUP155, NUP160, NUP205, NUP50, NUP93, NUP98, NXN, OBI1, OSBP, OXA1L, OXCT1, OXSR1, P4HB, PABPC4, PABPN1, PAICS, PAM16, PARP1, PC, PCBP1, PCMT1, PCMTD1, PCMTD2, PCNA, PCYOX1, PCYT1A, PDCD4, PDCD6, PDCD6IP, PDHA1, PDHB, PDIA3, PDIA4, PDIA6, PDS5A, PDXDC1, PEF1, PES1, PFKL, PFKP, PGAM5, PGK1, PGRMC1, PGRMC2, PHB1, PHB2, PHGDH, PITPNB, PKM, PLAA, PLEC, PLIN3, PLK1, PLS3, PNN, PODXL, POLD3, POLDIP2, POLR1C, POLR2B, POLR2C, POR, PPA2, PPFIBP1, PPIA, PPIB, PPP2CA, PPP2R1A, PPP2R2A, PPP6C, PPP6R1, PPP6R3, PPT1, PRDX1, PRDX2, PRDX3, PRDX4, PRDX5, PRDX6, PRKAA1, PRKAG1, PRKCSH, PRKDC, PRMT1, PRPF19, PRPF8, PRRC2C, PRSS56, PSIP1, PSMA1, PSMA2, PSMA3, PSMA4, PSMA5, PSMA6, PSMA7, PSMB1, PSMB2, PSMB4, PSMB5, PSMB6, PSMC2, PSMC5, PSMD11, PSMD2, PSMD3, PSME1, PSME3, PTBP1, PTGES3, PTGR1, PUF60, PUM1, PUM3, PYCR1, PYCR3, RAB10, RAB14, RAB18, RAB1A, RAB1B, RAB2A, RAB34, RAB35, RAB3GAP1, RAB3GAP2, RAB4A, RAB5C, RAB6A, RAB7A, RAB9A, RACK1, RAF1, RALA, RALY, RAN, RANBP1, RANBP2, RANGAP1, RARS1, RAVER1, RBBP4, RBBP7, RBM14, RBM17, RBM25, RBM39, RBM8A, RBMX, RBX1, RCC1, RCC2, RCN1, RCN2, RDH11, RDX, REEP5, RFC2, RFC4, RHOB, RIOK1, RIPK1, RNF126, RNH1, RNPS1, RPA1, RPA2, RPA3, RPAP3, RPL10, RPL10A, RPL11, RPL12, RPL13, RPL13A, RPL14, RPL15, RPL17, RPL18, RPL18A, RPL19, RPL21, RPL22, RPL22L1, RPL23, RPL23A, RPL24, RPL26, RPL27, RPL27A, RPL28, RPL29, RPL3, RPL30, RPL31, RPL32, RPL34, RPL35, RPL35A, RPL36, RPL36AL, RPL37A, RPL38, RPL4, RPL5, RPL6, RPL7, RPL7A, RPL8, RPL9, RPLP2, RPN1, RPS11, RPS12, RPS13, RPS14, RPS15A, RPS16, RPS18, RPS19, RPS2, RPS20, RPS21, RPS23, RPS24, RPS25, RPS27, RPS27L, RPS28, RPS3, RPS3A, RPS5, RPS6, RPS6KA3, RPS7, RPS8, RPS9, RPSA, RRBP1, RRM1, RRP1, RRP12, RSL1D1, RTCB, RTN4, RUFY1, RUVBL1, RUVBL2, S100A10, S100A11, S100A4, S100A6, SACK1H, SAFB, SAP18, SAR1A, SCAMP3, SCARB1, SDHA, SEC13, SEC16A, SEC22B, SEC23A, SEC23B, SEC24C, SEC31A, SEC61A1, SEC61B, SEC63, SERBP1, SERINC1, SERINC3, SERPINH1, SF3A1, SF3A3, SF3B1, SF3B2, SF3B3, SF3B6, SFN, SFPQ, SFXN1, SH3GL1, SHMT2, SIAH1, SKP1, SLC12A4, SLC16A1, SLC16A3, SLC1A4, SLC1A5, SLC25A1, SLC25A10, SLC25A11, SLC25A13, SLC25A24, SLC25A3, SLC25A5, SLC25A6, SLC30A7, SLC35B2, SLC38A1, SLC38A2, SLC3A2, SLC43A3, SLC7A5, SLIRP, SMARCA5, SMC1A, SMC2, SMC3, SMC4, SMN1, SMOC1, SND1, SNRNP200, SNRNP70, SNRPA, SNRPA1, SNRPB2, SNRPD2, SNRPD3, SNRPF, SNU13, SNX1, SNX2, SNX5, SNX6, SON, SPART, SPR, SPTAN1, SPTBN1, SQSTM1, SREK1IP1, SRP14, SRP54, SRP9, SRPK1, SRRM2, SRRT, SRSF1, SRSF3, SRSF6, SRSF7, SRSF9, SSBP1, SSR1, SSR3, SSR4, SSRP1, STAT3, STK26, STK3, STOML2, STRAP, STX10, SUB1, SUCLG1, SUGT1, SUPT16H, SYNCRIP, SYNGR2, SYPL1, TAF15, TARDBP, TARS1, TBC1D15, TBL3, TCOF1, TCP1, TECR, TELO2, TEPSIN, TFCP2, TFRC, TGOLN2, THEM6, THOC1, THOC2, THOC3, THOC5, THOC6, THRAP3, THUMPD3, TIMM50, TLE3, TLN1, TMED10, TMED2, TMED4, TMED9, TMEM109, TMPO, TMX1, TNPO1, TNPO3, TNRC6B, TNS3, TOMM22, TOMM70, TOP1, TOP2A, TPM3, TPP1, TPP2, TPR, TRA2B, TRAP1, TRIM29, TRIM32, TRIP13, TRMT10C, TSG101, TTI1, TTK, TUBA1B, TUBA1C, TUBA4A, TUBB, TUBB2A, TUBB3, TUBB4B, TUBB6, TUBB8, TUFM, TXN, TXNDC5, TXNRD1, TYMS, U2AF1, U2AF2, U2SURP, UBA1, UBA5, UBE2M, UBR2, UBR4, UBR5, UBTF, UMAD1, UMPS, UNC45A, UPF1, UQCRC1, UQCRC2, USP24, USP5, USP7, USP9X, UTS2, VAMP7, VAMP8, VAPA, VAPB, VARS1, VAT1, VCL, VCP, VDAC1, VDAC2, VDAC3, VIM, VPS28, VPS37C, VPS4A, WDCP, WDR43, WDR75, WDR77, WLS, XPO1, XPO5, XRCC5, XRCC6, YARS1, YBX1, YBX3, YIF1B, YKT6, YTHDF2, YWHAB, YWHAE, YWHAG, YWHAQ, YWHAZ, ZC3H18, ZC3HAV1, ZCCHC10, ZMPSTE24, ZRANB2, ZSWIM8, ZW10, ZWILCH, ZYX

Column: 41467_2018_6172_MOESM6_ESM.xlsx-Conventional_TEPSIN-GFP_IP-Gene_names
Caption: To investigate the RUSC-AP-**4**  Supplementary Data 4
Genes (549): A2M, ACACA, ACLY, ACOT11, ACTL8, AFG2A, AFG3L2, AIFM1, AIMP1, AIMP2, ALDH16A1, ALDH1B1, ALDH3B1, ANKRD26, AP4B1, AP4E1, AP4M1, AP4S1, ARHGAP1, ARHGEF11, ARHGEF17, ARHGEF2, ASCC3, ASPH, ASS1, ATP5F1A, ATP6V1A, ATP6V1B2, ATP6V1C1, ATP6V1E1, ATXN10, BAAT, BAG2, BAG6, BCAP31, C1QBP, C1S, C1orf226, C2CD5, C8orf33, CAD, CANX, CAPZB, CARD10, CARM1, CAV1, CBR1, CBS, CCAR1, CCAR2, CCDC6, CCT2, CCT3, CCT4, CCT5, CCT6A, CCT6B, CCT7, CCT8, CDC42, CDT1, CENPE, CEP170, CEP44, CEP97, CETN2, CETN3, CHMP5, CKAP4, CKAP5, CLASP1, CLTA, CLTB, CLTC, CNOT1, COLGALT1, COPA, CPD, CPS1, CPT1A, CRBN, CSE1L, CUL2, CYFIP1, DARS1, DBT, DCTN1, DDB1, DDX20, DDX6, DECR1, DERA, DGKA, DHX15, DHX30, DHX9, DLAT, DLD, DLG5, DLST, DNAJA1, DNAJB11, DNAJC13, DNM2, DSP, DTYMK, DYNC1H1, DYNC1I2, DYNC1LI1, DYNC1LI2, DYNLL1, EBP, ECPAS, EDC4, EEF1B2, EEF1D, EEF1E1, EEF1G, EEF2, EEF2K, EGFR, EIF2S1, EIF3A, EIF3B, EIF3D, EIF3I, EIF3L, EIF4G1, EIF6, ELOB, ELOC, ELP1, ELP2, ELP3, EMD, EML3, EML4, EPPK1, EPRS1, ERGIC1, ERH, EWSR1, EXOSC4, EXOSC6, EZR, FAM120A, FASN, FBXO45, FCHSD2, FHIP1B, FHL2, FHL3, FKBP15, FLAD1, FLII, FLNA, FLNB, FLOT1, FLOT2, FN3KRP, FTH1, FUS, G3BP1, GANAB, GAPDH, GBF1, GCN1, GEMIN4, GEMIN5, GFPT1, GLG1, GMNN, GMPS, GOLGA3, GPHN, GPN1, GSTM3, GTF2I, HADHA, HDAC2, HDLBP, HEXD, HIP1, HNRNPA1, HNRNPA2B1, HNRNPAB, HNRNPD, HNRNPF, HNRNPK, HNRNPL, HNRNPM, HNRNPU, HNRNPUL1, HOOK1, HOOK3, HSD17B4, HSP90AA1, HSP90AB1, HSPA2, HSPA4, HSPA4L, HSPA5, HSPA6, HSPA8, HSPA9, HSPB1, HSPD1, HSPH1, IARS1, IGF2BP1, IGF2BP3, IKBKB, ILF2, ILF3, IMMT, IMPDH2, IMPG2, IPO5, IPO7, IQGAP1, ITPR1, KANK1, KANK2, KARS1, KCTD20, KDM1A, KHDRBS1, KIF11, KIF14, KIF21A, KIF2A, KIF5B, KLC1, KLHL11, KLHL18, KPNB1, KRT18, KTN1, LAMA5, LAMC1, LANCL1, LARS1, LGALS3BP, LMNA, LRPPRC, LRRC59, LRRC8A, LRRFIP1, LSM14A, LYZ, MAD1L1, MAN2C1, MAP3K5, MAP3K6, MAP4, MAP7, MOCOS, MOV10, MRE11, MSRB3, MTA2, MTHFD1, MTREX, MVP, MYH9, MYL6, MYO5C, MYOF, NCAPH, NEDD1, NKRF, NONO, NOS1AP, NPM1, NRBP1, NSF, NSUN2, NUCLEOLIN, NUDT5, NUP210, OGDH, OGT, OSBPL3, OSBPL5, OSBPL8, P4HB, PABPC4, PACSIN2, PANK4, PARP1, PAXX, PCBP1, PCBP2, PCMT1, PCMTD1, PCMTD2, PDHA1, PDHB, PDHX, PDXK, PFAS, PFKL, PFKM, PFKP, PHB1, PHB2, PHGDH, PHKA1, PHKA2, PHKB, PHKG2, PLEC, PLOD1, PLOD2, PLOD3, PLXNA4, PNPT1, PODXL, POLD1, POLR2B, POLR2C, POLR2E, PON1, PPA2, PPFIBP1, PPL, PPM1G, PPP2R1A, PPP6R3, PRDX1, PRDX2, PRDX4, PRDX6, PRKAR2A, PRKD2, PRKDC, PRMT1, PRMT5, PRPF19, PRPF8, PRSS56, PSMA1, PSMA2, PSMA3, PSMA5, PSMA6, PSMB4, PSMB5, PSMB6, PSMC2, PSMC5, PSMD2, PSMD3, PUF60, PWP1, PYCR1, PYCR2, PYGM, RACK1, RAE1, RAN, RANGAP1, RARS1, RB1CC1, RBBP4, RBM14, RCOR1, RMDN3, RPA1, RPAP1, RPL10, RPL10A, RPL11, RPL12, RPL13, RPL13A, RPL14, RPL15, RPL17, RPL18, RPL18A, RPL19, RPL21, RPL22, RPL23, RPL23A, RPL26, RPL27, RPL27A, RPL28, RPL3, RPL30, RPL31, RPL32, RPL34, RPL35, RPL4, RPL5, RPL6, RPL7, RPL7A, RPL8, RPL9, RPLP2, RPN1, RPS11, RPS13, RPS14, RPS15A, RPS16, RPS17, RPS18, RPS19, RPS23, RPS25, RPS3, RPS3A, RPS4X, RPS5, RPS6, RPS7, RPSA, RUFY1, RUVBL1, RUVBL2, SACK1D, SART3, SCYL2, SDF2L1, SDHA, SEC13, SEC16A, SEC22B, SEC31A, SEPSECS, SERBP1, SERPINB6, SERPINH1, SF3A1, SF3A2, SF3B1, SF3B2, SF3B3, SFI1, SFN, SFPQ, SH3GL1, SHMT2, SKP1, SLC25A3, SLC3A2, SLC7A5, SMC1A, SMC2, SMC3, SMC4, SMCHD1, SNRPA1, SNRPB2, SNX1, SNX5, SNX8, SNX9, SPAG5, SPG7, SPTAN1, SPTBN1, SPTLC1, SPTLC2, SQSTM1, SRP14, SYDE1, SYDE2, SYNCRIP, TARS1, TBC1D5, TCP1, TEPSIN, TFRC, TGOLN2, TLN1, TMED9, TMPO, TNPO1, TPP2, TPR, TRAP1, TRIM21, TRIM23, TRIM25, TRIM27, TRIM28, TRIM29, TRIOBP, TSC22D4, TTC27, TUBB6, TUBGCP2, TUBGCP3, TUBGCP4, TUBGCP5, TUBGCP6, TXN, TYMP, TYW3, U2AF1, UBASH3B, UBE4A, UBR1, UGGT1, UNK, USP7, USP9X, UTS2, VAPA, VAPB, VARS1, VCP, VCPIP1, VDAC1, VDAC2, VIM, VPS35, VPS45, WDR11, WDR26, WDR5, WNK1, WRN, XPO1, XRCC5, XRCC6, XRN2, YARS2, YBX1, YBX3, YTHDC2, YWHAB, YWHAE, YWHAG, YWHAQ, YWHAZ, ZBED8L, ZBTB2, ZC3HAV1, ZMYM2, ZMYM4, ZW10, ZYX

Column: 41467_2018_6172_MOESM4_ESM.xlsx-Map_Neighbourhood_Analysis-Control_Maps
Caption: Scrutiny of the map visualisations (Fig. 1g–i) and marker protein neighbourhood analysis (Supplementary Data **2**)  Supplementary Data 2
Genes (19): AP3B1, AP3D1, AP3M1, CLCN3, GDAP2, IGF2R, M6PR, OCRL, RAB14, RPTOR, SCAMP3, SERINC1, SERINC3, STX12, VAC14, VAMP4, VAMP7, VTI1A, VTI1B

Column: 41467_2018_6172_MOESM4_ESM.xlsx-Map_Neighbourhood_Analysis-AP4E1_KO_Maps
Caption: Scrutiny of the map visualisations (Fig. 1g–i) and marker protein neighbourhood analysis (Supplementary Data **2**)  Supplementary Data 2
Genes (20): ANKFY1, AP1G1, AP1M1, AP1S1, ATP6AP1, ATP6V1F, CLN3, IFITM3, LAMTOR4, LAMTOR5, RAB27A, RAB7A, RAB9A, SCAMP1, SCAMP3, SERINC1, SERINC3, STX16, STX6, VAMP3

Column: 41467_2018_6172_MOESM4_ESM.xlsx-Map_Neighbourhood_Analysis-AP4B1_KO_Maps
Caption: Scrutiny of the map visualisations (Fig. 1g–i) and marker protein neighbourhood analysis (Supplementary Data **2**)  Supplementary Data 2
Genes (21): AP1G1, AP1M1, AP1S1, APP, ATP6AP1, ATP6V1F, CLCN7, CLN3, CTSL, IFITM3, LAMTOR4, LAMTOR5, MVB12A, PSAP, RAB9A, SCAMP3, SERINC1, SERINC3, STX6, TSG101, VPS37B
